Gene lists read by software from the paper's tables and supplementary files (Rummagene). Names were converted to human gene symbols, whatever the organism studied; row order is not kept.

Genes (2056): ITGAX, FOXN2, TRIP10, RAD51D, RCC1, HNRNPK, CSTF2, NEXMIF, ZSWIM7, ALDOA, ELOVL6, FOXK2, USP50, KDM1A, SIRT5, PPM1K, ESRRA, MPG, ESR1, H3C10, PRMT1, DHX38, ALDH3A1, TOR1AIP1, DHFR, CCNT1, AHCYL2, RBFA, CALML6, SMCHD1, NSUN2, SIRPD, AP2A2, MEN1, PLCG2, PEBP1, DNMT3B, GRWD1, DYDC1, PAXIP1, HAT1, SLC7A5, C9orf78, LPIN2, MRM2, SHFL, TUBB2B, AHSA1, BZW1, CCT2, MAPK14, LRRN1, FOXO4, RB1CC1, FKBP6, PALM, USP18, RPL26, CMPK1, ATP2A2, PLCB2, CDK11B, TEX2, ARHGEF18, TNPO3, DDX39B, PKMYT1, TARDBP, ARF1, RBX1, FANCE, CNOT4, TRIM47, RFC2, RPS10-NUDT3, RPS19, KIFBP, PPP1CA, ARL14, PSMD10, MAP4K2, WDR82, ZKSCAN4, PSMA7, TMED10, ZNF790, POLR1E, PPM1E, NSFL1C, RACGAP1, ARRDC4, TP73, TNNC2, FOXP4, LONP1, PACSIN1, CYLC2, MAP2K3, SENP1, FANCA, RRAS2, NFRKB, HABP4, EEFSEC, EPHA6, ZBTB9, EFCAB9, LRATD1, DUT, TRIM28, RAD51C, SETSIP, POLA1, FH, SLTM, PTPN23, CTCFL, PAGE2, CLK3, PRDX1, DLG2, MAZ, BRMS1, CEP164, OGFR, ARL4C, PSME3, EPHA4, CTCF, SRP14, PBRM1, PDE1B, AARS1, EIF4H, STAG1, ABCB7, SNRPB, DNAJA2, TBCA, PIK3CB, GMNN, RPS23, DUSP11, GREM1, H3C8, OSGEP, MVK, RNF8, ACP1, SEC16A, PSMC3, NR2F6, PRDX6, HSPH1, MASTL, PIGK, STRADA, CMTR1, MACROH2A1, ZGPAT, CHN2, ADK, RPL21, HAGH, EWSR1, MEI1, FOXD2, BCKDK, GAK, YBX1, CTTN, DHFR2, CDK17, TERT, MDH1, UBXN2B, LRCH3, DCLRE1B, IKZF1, WDHD1, EIF4A1, PSMB6, POLD1, SUMO1, POR, AMPD1, NUFIP1, RNASEH2A, GMIP, AURKA, DCK, STAG2, MSH2, CHFR, FBXO22, H4C11, STING1, DYDC2, RHPN2, ROCK2, EVL, RPS15A, MZF1, CEP85, EPAS1, UBE2I, CALM3, ARL5B, PARP2, MITF, RAD54L, SUZ12, HNRNPC, CALM2, ELOVL1, PRPS2, FABP2, ANKLE1, RRAGB, AKR1A1, FERMT3, STOML2, RBL2, RGMA, UBTFL1, CDC73, YES1, DMPK, CCNT2, MCM6, MCM5, PABPC4, NUP107, CLIC3, FOXD4, LRRC59, TSPYL4, HDGFL2, PI4K2B, OCM2, ELOVL4, PABPC1, TFEC, RUVBL1, RPS4Y1, VPS39, AVPR1B, HSPA4L, FZR1, SORL1, SMARCA5, ORC3, H4C16, TFE3, PPP1CB, PIF1, FOXJ2, RNF4, CARS1, ABCC6, REL, PC, NEK6, PPP1R10, HMGN4, ATP5PB, TADA1, DRC4, C12orf43, POLR1A, HNRNPCL1, PSKH1, DCLRE1A, PRPSAP1, TEAD3, SEM1, SETX, GLI1, ATF1, RNF10, TERF1, TRAPPC2, ARPC5, CAMK1G, HK1, SND1, VAMP8, IVL, LIG3, EIF5A, MRPL34, ELOVL5, GAS2L1, TRAP1, CEBPB, GMDS, NCBP2L, AHCY, ORC4, POLL, EMD, PRPSAP2, SMC3, YBX3, ERMP1, HSP90B1, LRR1, DLST, ZNF148, ERCC1, PIAS4, ABCC5, GAPVD1, NUMA1, PPP6R3, SNRPE, ARF6, EGR1, NAA35, PMS2, UTRN, ACTN1, RPS27, TPR, JAK2, PCSK9, DDX1, H4C15, HMBOX1, YY2, RPL19, IFRD2, SOAT1, RPL34, ELP1, LRWD1, RPL31, ETFA, AKAP8, PRPF31, ANGPT4, FOXN1, NFE2L3, ZNHIT6, FOSL1, RHBDL1, SNRPD1, ROCK1, SUMO2, FANCF, ERCC2, EZH2, CLIC1, RAPGEF3, MLH1, HSPA1A, SIN3B, CCT7, STAT5A, SYDE2, RAP1GDS1, PPP1R17, POLD4, NPM1, RBMY1A1, ZNF208, U2AF1L4, RGS3, SLC25A6, MARCKS, MSH3, C1orf174, TMEM201, LRRC41, PA2G4, THOC5, TPT1, DHX37, FOXJ1, PSAT1, ZMIZ1, MCCC2, VPS36, RMI1, NELFB, H4C5, PPP6C, CD7, MCM4, PPM1G, CDK9, PARP4, KMT2C, FHL1, ARRB1, COTL1, HNF4A, GATAD2B, RPL36, CHTF8, ALYREF, YRDC, S100P, NCBP1, REEP5, CNOT2, ZNF837, PARL, PNKP, PEA15, DHX36, H3C3, ARHGAP23, RAB7B, PSKH2, MYEF2, NACA, EIF3J, NR2C1, DNAJC3, EIF3G, AHR, SDHA, TBX2, EEF1D, TBC1D15, LGALS7, OSBPL11, TSPY1, ZMYM2, ORC6, MAPK8, PARM1, PLCD1, DLG4, LRRC63, SEC61A2, NAT16, APPL2, THOC2, UPF1, UPF3A, YTHDF1, PURA, MORC3, ACD, SNX22, AIMP2, ATM, ETV1, LAGE3, CLPB, PAX5, RFC1, FOXF2, HSP90AB1, KLF6, PITRM1, RACK1, ARPP21, TRAPPC2B, POLD3, MTREX, TSEN54, HNRNPA0, KASH5, TOP2B, COG3, RPS7, TFAP2A, ANAPC4, PPP2CA, PARP3, SENP2, RPS20, BMP7, EZH1, ARPC5L, LRATD2, ARRDC1, PRPS1L1, SNRNP40, TMSB10, TLN1, ARL4A, PFDN1, DPY30, ARMC6, TINF2, CCT6A, CNPPD1, ATN1, CKB, MED31, SYNE2, SULT1B1, FGFR3, SP140, PES1, XRCC2, FOXO1, FANCC, CCNL2, MAX, SOCS1, CACYBP, USF2, RHBDL3, HDAC3, CSE1L, CFL1, SLC7A9, TSPY2, BUB3, SP100, XBP1, PNPO, DBF4B, TREX2, KLF7, BAG3, CAMKV, NHEJ1, MED13, KLF9, NIPSNAP1, YWHAB, PHLPP2, TSG101, SUV39H1, CALML3, SMC1A, NUDT14, TXNIP, KHDRBS1, DDX39A, MAP3K5, BAZ2A, IP6K3, RPL23, RPL27A, TSPYL6, EFCAB7, SARNP, PTGES3L-AARSD1, VAMP2, ATG16L2, HSPA6, RPS18, ECT2, TUBB3, SULT1C2, PDCD2, LRRK1, ERCC5, GPATCH1, HNRNPM, GTF2B, EIF4B, PYCR3, SMARCAL1, REPIN1, JSRP1, PRMT6, XRCC1, HP1BP3, SLF1, AARSD1, ABCD1, SNAI1, SLC7A8, CTAG2, ELOVL7, UBE2R2, KIF4A, ARHGAP20, TTI2, PLK1, RABL2B, TUBB, FANCB, TNFRSF6B, LPIN1, KLF3, UCHL1, RAD54B, GET4, ZC3H18, RABIF, HOXA3, TUBB6, E2F4, UPF3B, POLR1C, TMPRSS13, PLAT, ABCC4, CAPRIN1, CSTF3, NUDCD2, CAND1, RBBP9, SULT4A1, RRAGA, CACNA1B, PRMT2, SRC, TSSC4, TTBK1, HMGN1, CDC37, SOX5, CSNK1D, TOX4, GPATCH8, KSR2, VRK2, FANCG, NABP1, ANAPC1, ATP6V1A, SLC6A12, XRCC3, SBDS, MED13L, CDK19, PLCL2, AHCYL1, MLX, APEX1, PSMC4, MRTO4, LPIN3, POLR2B, DAP3, EIF4A3, RPS8, MORC4, BRIP1, ATRX, H3C2, ETHE1, TCF7L2, SIGMAR1, UFSP2, CPPED1, WRNIP1, HINT2, DEK, UTY, ATF2, DHX16, EIF4A2, PSMD13, H2BC3, CASK, MECP2, KCTD17, AAR2, SEC63, KIAA1191, GINS3, NFX1, PLOD1, KAT2A, DDX3X, SYNCRIP, ARHGAP26, NAT10, PHPT1, THRAP3, CDC20, GATA2, ZFP42, POLD2, GAR1, CEBPA, CTAG1B, CHEK1, LEMD2, PRKCSH, LRSAM1, KLF4, ADISSP, PGLS, STX8, RAD21L1, H3C7, FLI1, KMT2A, CDK10, SIN3A, PSMD8, INO80C, MACROD2, HHATL, CHMP2B, KMT2D, EFCAB3, LIG1, EPHX2, DNAJB11, SHMT1, MYB, RPL27, ZBTB44, RABGEF1, ATAD5, RPL12, TCHHL1, PALB2, DMAP1, PTMA, SEC61A1, MRPL49, SIRT4, ZNF703, CHMP4A, H4C2, DCTN2, ESR2, DMD, AASS, ARRDC2, SIRT3, ABCC8, H3-3A, LTA4H, CHAF1B, ORC5, ACTR3, MYOCD, FKBP5, SERPINB12, ETS2, KMT2B, RYR2, SUPT16H, ZFP36L1, ATF6, LCP2, FBL, HDGFL3, RBBP7, POLM, ANXA1, NFAT5, PAGE5, DCLRE1C, TFAP2C, TP53BP1, SRM, PAXBP1, MAT2B, EDN2, MET, CEP131, FOSB, PCP4, ETAA1, PRDM16, ATG16L1, CHD8, DQX1, SWI5, NLGN4X, NEK8, GMPS, MOV10L1, IVD, BARD1, PSPH, FOXR1, MYOG, PGD, ATF7, RPS6KA5, TUBB2A, NUDT18, CDK12, TFAM, H4C1, TDRKH, SRSF11, ERH, LDHA, RAD21, ZNF827, TALDO1, EPB41L1, ABCC1, GTF2A2, DOC2B, ARHGDIA, WRN, CERS1, CHD5, LRCH2, H4C13, LGALSL, GNL1, NR2F2, CDC25B, RAD18, HMGA1, RAP1A, PSMA2, ISYNA1, UBXN1, GPA33, PAF1, PSMD6, CPNE3, NUDC, MAD1L1, ELAVL1, DNAJC6, SLC7A11, RFC5, CKAP4, CCNE2, USP39, SART3, HRG, TDRD3, TTI1, BABAM1, TERF2IP, TOP1, TNIK, MECOM, PRMT3, MYH10, REV3L, NT5DC2, TREX1, MED18, HMGN2, HMG20B, MYC, PHYHD1, HMG20A, PRKAR2A, PSMB5, MAP3K1, SETD1A, NXNL1, ANOS1, DAXX, PDCD4, UBR5, EID3, GSPT1, PIPOX, ZMYND11, OLA1, DDX17, TFAP2B, RBM8A, RAD17, APPL1, RPSA, TFAP4, SLC7A6, TSR1, CPSF4, TDRD12, TUBB8, ACTR8, HNMT, GANAB, GBE1, EP300, VPS25, TRIP13, CERK, SF1, KDM4C, RPAIN, MCRS1, RPL10, GPATCH4, UAP1L1, SYAP1, HAAO, NR5A1, RPS17, CTDP1, BACC1, TEAD1, PDK3, NAA20, SGO1, TBL1X, PARK7, CHD7, KLF12, SMC5, GNL3L, H4C12, PLCL1, CDCA8, SAP30, RNF7, GAGE5, SIRT2, PMS1, NEK4, TDRD6, RFC3, G3BP2, SUPT5H, SYNE1, FOXO6, KEAP1, PIK3CD, POLDIP3, RB1, AZGP1, LRRC25, USP2, THOC7, H2AX, LRCH1, PASK, NADK, SAE1, SMG5, RIDA, MCM7, SLC7A13, IPO8, RAB6A, RTN3, NFKB2, LRIF1, ARID4B, CRYM, ETV4, NR1H3, MALT1, H3C12, GIGYF1, RPAP1, KIF13B, RAD51B, PCMT1, PAFAH1B1, STUB1, LASP1, RPS4X, USP8, BHLHE40, TBC1D10A, CSNK2B, CGGBP1, MARF1, TBPL1, HMGN3, RHBDL2, PSMA1, CALM1, VPS28, PLCE1, RPS28, ZMIZ2, AKIRIN1, NCAPG, LRRC18, PDCD6, FOXP2, MAJIN, HNRNPA2B1, HMGB1, DST, FXN, GPKOW, RRM1, CDC45, PDAP1, MSH6, ST6GAL1, RPL23A, NOC4L, WDR31, SLC25A19, ZNF497, NFKB1, RPS11, DARS1, HEXIM1, CTNNB1, USP33, ZNF281, PYM1, MRPS11, ACY1, ARL4D, PACSIN2, TBCD, CNOT12, SNCG, PLCH1, ORC1, PAK5, MAP2K7, TCEA1, IQCH, RFPL3, OXCT1, TUBB4A, CBX5, ARHGAP21, TDRD9, MSN, POLR1B, ABCC11, C1QBP, CCDC32, NUP98, SP140L, STK26, XPO1, LYAR, BNIP1, ALPL, KLF17, RPA2, HDAC4, TMX1, TEX13A, CREB5, FGFR4, SMARCA2, TSPYL2, FES, PGRMC1, ARHGAP45, APOBEC3F, SHQ1, YWHAG, TFEB, MCM2, DHX34, ENSA, ZNF451, FOXP3, ACTR3C, MYCN, CHMP4B, PLCG1, MT3, HMGB2, GIGYF2, EIF2B3, OSBPL9, CFTR, ATP5F1A, AKR7A3, CPNE2, H4C4, POMT2, AFAP1L2, NRIP1, HIC1, RIF1, CFAP58, CDK8, FKBP3, FPGS, ENO2, BCL11A, POLE, PAFAH1B3, CHTF18, PIK3R4, SUDS3, TOPBP1, AIPL1, TMSB4Y, APLF, DHX9, VPS54, WT1, TFIP11, ARHGAP9, LSM7, DTYMK, BRSK2, JUN, TDP1, ATP5PO, CDK15, PPP1R7, PIM2, NOS3, LEO1, VRK1, CPSF6, VDR, PRX, PNKD, CREBBP, PHF1, PTPRG, BET1L, ATRIP, SMG1, RPN1, PCNA, DMC1, TEAD2, CDK20, C19orf53, PRKD3, MDC1, SUV39H2, MTF2, NBN, PEX5, CTC1, CDK13, RAB32, PKIB, CYP2E1, KRT10, DSCC1, DOLPP1, FOXK1, PTMS, VPS18, TDRD5, RPP25, ATP2B3, ENAH, CCDC9, GLG1, RAB1B, CABP4, LYPLA1, RPRD1A, PDK4, RPAP3, STX6, TUBB4B, GCSH, NUCLEOLIN, PLCH2, ATAD2, FARSA, HYOU1, TWF2, POLR2D, ZGRF1, NAA10, CRYGS, TKT, ETS1, GATA1, AASDHPPT, PINX1, DDX19B, NSMCE3, RPRD1B, KCTD15, INO80E, RBKS, UPF2, DPYSL3, AR, YWHAZ, KDM4B, BRCA1, TRPC5, MAPK1, HSD17B10, USP20, PSMA8, CALML4, PNCK, MACF1, CSNK2A2, RBBP5, TCP1, RAB35, KLF1, ZNF32, THOC3, PDXK, SFR1, RTF1, ARID1A, TRMT1, DNAJC8, TFRC, DPP3, SDF2L1, UBTF, VAMP1, MSH4, POLE3, S100A8, E2F5, CORO1B, MYO10, POLE4, TRIM7, MYF6, TFPT, ARHGEF28, DNAJC11, NAA11, PIK3C3, NEK7, CABP1, TPRKB, CAMK2G, RPS14, CLSPN, PPP2R1B, IRF1, MAGEA4, TSPYL1, HDAC8, TMEM109, HCLS1, HUS1, CSNK1A1, PSMD5, H4C8, ANP32B, PEPD, GNE, MYO1C, GATA6, TPI1, DHX15, PLOD2, PRPF4, PIK3CA, KLHDC4, PSMD12, RAD51AP1, GSTZ1, MUS81, FUS, CCT5, ATP5F1B, H2AC16, PHAX, IGF2BP2, PFKP, PRKCQ, USP22, HOXA7, PIK3C2G, RPS10, AKT1, DHX32, FAM50A, SOD2, ACOT7, TNKS, YTHDF2, VAMP4, FOXJ3, PPP1R2, NR2C2, FBXO21, KLF2, CSNK1G1, SKIC8, IWS1, LRRC40, C1D, MED12, PRKAR2B, BRMS1L, SLC25A36, H4C14, AHNAK, LSG1, DNMT3A, USP9X, NVL, IGF2BP1, ANXA5, HIP1, SUMO3, MAP4, PGS1, PCNP, BOD1L1, UGP2, RRP8, SCRN2, TNIP2, NOSIP, RNF20, INO80, PCBP1, ANXA2, MAP3K3, ARHGAP42, ZEB2, TAGLN2, RAD9A, NAA30, RNF40, HEXIM2, PDK2, RAB7A, OGG1, CCNL1, PSMD11, ZBTB48, RELA, GEN1, CTAG1A, ARID4A, SSB, ACAD10, DOCK2, SIRT6, NAP1L1, ATXN2L, BCL7B, KHSRP, MED14, NDC80, CNST, NONO, RAB5C, CLASRP, TP53RK, ABCB6, CYFIP1, ACLY, RPS6KB2, KMT5B, SENP5, EIF2AK4, ERCC3, RAD52, SENP6, TRMT5, VAMP3, CAMK1D, TXNDC17, KDM4A, MAP3K4, FKBP8, CCNC, RNF222, DKC1, SIRT1, DNAJA4, CSNK2A1, BMP2K, RYK, ARPC2, PDLIM2, MYH9, RNF2, TRIM23, RFC4, HLCS, EHMT1, ISG15, ARHGAP10, RBBP8, KCTD16, RECQL4, SPO11, NDOR1, CCNQ, FANCI, DCX, PIK3C2A, TLN2, PRKCB, TRPS1, SMARCE1, ARID3A, CALML5, NEFL, PGM1, NASP, VGLL4, PDK1, FANCM, PIK3CG, MTA1, MBD2, POMT1, HMGB3, IDH3A, DDX50, SLC25A33, IFITM1, RRAGD, NOP10, CCDC137, RSBN1L, RPS21, GATA3, DHX40, H3C4, RPL10A, SAP30BP, PGM2, PIR, DUSP10, DDB1, MDN1, CCAR2, CDC20B, SLC7A10, SENP3, NUDT21, RBBP4, PRPF19, HDAC2, PCNT, RPS2, CDC27, FBP1, SP110, DNPH1, TBX15, HMMR, CDK2, DSG2, POLA2, CENPF, APEH, COCH, SCGB1C1, SF3B4, HMGA2, TUBE1, MAPK12, FLCN, ISCA1, MADD, TF, ELOVL3, ILF3, RCC2, OTUB1, SETDB1, ZNF140, NHP2, CDK14, ATAD2B, ZNF414, SYDE1, SH3YL1, MCPH1, RUVBL2, FOXH1, GDAP1, WDR5B, CHEK2, PKM, ARL11, UBE2B, CCT4, RPA1, FOXN3, SMAD3, UBE2M, PCK1, TSPY4, ISCA2, DNAJA1, ACTR5, E2F2, RRAGC, IPO5, RBL1, NSMCE4A, G3BP1, POT1, SP3, SPHK2, RPL26L1, ATR, SRSF9, TCEAL7, PRPS1, TRIM16, H3C1, SNRPD3, PRKD2, RPS6KA4, TEAD4, PRMT7, OPA1, REST, LRRIQ4, CCT3, IDH1, ASS1, KLF8, AARS2, HNRNPD, PRKD1, PHF20L1, VAMP5, CARM1, DDX46, AKR1B10, HNRNPA1, PAPSS1, VIRMA, TDRD1, YTHDF3, STIP1, SYK, ZSCAN4, TAF9, CDK16, PKLR, RABL2A, DNTT, ANKMY2, IPO13, TEP1, ZC3HAV1L, POLR2E, AMPH, PIK3C2B, PITX1, NCAPD3, SMARCA4, PAX8, AMPD3, KPNB1, CDK11A, ADSS1, PTGES3, UBE2D3, TDRD7, LGALS1, YWHAQ, BIN2, ABCC10, INCENP, PLCD3, GDAP1L1, SLC39A10, TOMM34, MIS18BP1, THOC6, PPP1R1B, JUNB, POLE2, ACAT2, BRCA2, ADPRH, LEMD3, KDM6B, TERF2, ELOVL2, CTBP1, HDGF, PPM1N, STN1, MAPK3, ABCC12, COP1, GRPEL1, IL1RN, POC1A, MYF5, BET1, IGF2BP3, RAD23B, HMGN5, FANCL, ISG20, LSM11, PROSER2, CDK1, FAM131B, PPP2R1A, PACSIN3, PABPC1L2A, NLRP2, RAB10, GAPDH, MAP7, SH3GL2, BLM, TSPY10, TTBK2, DHDDS, PRIM1, CDC16, STX10, ALDH2, DARS2, S100A7, C1orf35, MARK3, SSRP1, OPHN1, YY1, MPZL1, ABRAXAS1, STAT3, TNKS2, CDKL2, LGMN, RTCB, H2BC1, FOXP1, BCAP31, MKI67, ARID3B, ARHGAP15, RBM14, TRIM22, RPL17, ABCC2, SEC24B, GNMT, PSMB11, BCCIP, WDR5, HHAT, CAMK2A, WHR1, HGD, RASGEF1C, HELB, SNRNP70, RINT1, FXR2, CHMP7, PNMT, SMG6, NFATC1, THEMIS2, GABRB3, GNL3, RPS27L, BAIAP2L1, DIP2C, PAK4, PPME1, ZNHIT3, XRCC4, DOK2, POLR2I, BDKRB2, FANCD2, ARRDC3, CDK5, ABCF1, DOT1L, SAP30L, OSGEPL1, PPP1CC, ZC3H13, PIAS2, MAPK15, GAMT, UROS, SNRPA1, FRG1, PUS7, MXD1, WRAP53, GPS1, DBN1, RECQL, CBFB, NSMCE2, CBX3, CTSC, ACTB, SETD1B, NOL3, RALGAPA1, NME4, ARHGAP35, VCP, DDX21, RAD1, PABPC1L2B, RECQL5, RARRES2, ATP2B1, GAP43, NANS, RHPN1, ANP32E, PHLPP1, RPS27A, CHMP4C, MLH3, MAGOHB, POLH, RBM33, CSTF2T, MBD3, PRP4K, UGDH, PPM1F, POU5F1, CRYBB1, ACTR2, RTL6, ARHGAP27, PDS5B, HNRNPU, EME1, RGS14, THG1L, TRAPPC4, ORC2, BUD23, RPS4Y2, NABP2, GPR52, SMARCA1, SIMC1, EDF1, CCDC43, ASH2L, FAAP100, RTEL1, RIC8A, AMPD2, MED12L, REV1, UEVLD, NOL12, PIN1, KLF5, NAMPT, SLX1A, PLCB1, TAF15, LMNB1, NR2F1, KAT2B, MCM3AP, FOXL2, EIF5, MPHOSPH6, SLC25A5, CDK18, PRDX4, SLX4IP, SPA17, MAPKAPK5, GLI2, GRHL2, H4C9, CIRBP, EXOSC6, MYOM2, E2F6, HSPA4, UAP1, HIP1R, CDKN1A, H1-1, ABCC3, PPARG, MUTYH, NCDN, APAF1, PML, INO80B, SCYL1, EDC3, NEK2, MAP4K3, DHX33, LSM8, RUNX2, TOP2A, CCNA2, MOV10, DDX3Y, DNA2, SCLY, H3C6, PFKL, GATA4, IQSEC3, PDS5A, FBH1, TGFBRAP1, KDM6A, HSP90AA1, TBX1, XRCC6, TP53, DHX8, SET, WFS1, CCNE1, ALDH1A1, CCM2, SMARCC2, LARP7, RBM15B, GATA5, WEE1, H3-4, JUND, PPM1D, WARS1, COQ8B, RAB9B, EIF5A2, CSNK1A1L, SP1, POC1B, USF1, DNMT1, IRS4, RAC1, ZBTB16, MPND, SMC6, PABIR1, POLR2G, RAVER1, ARRDC5, NAGS, NFATC2, ILKAP, RPS6, HELZ, FOS, XRCC5, FOSL2, VRK3, XRN2, LIG4, PLCB4, PDGFRA, MCM3, FRAT2, TELO2, API5, PIGN, TUBB1, HDAC7, PARP1, ARF5, TNPO2, E2F1, FOXM1, TERB1, KMT5C, MXI1, HMOX1, TEN1, MT1X, AIFM1, CSNK1G3, ASNS, ACYP2, RAD50, HAGHL, RCOR1, PRPF38A, XAGE2, CCNB1, ILF2, SERPINH1, RAB38, WDR38, GTF2A1, PLCD4, DDX24, SKP1, TOP3B, ERCC4, TDRD10, TNIP1, ANXA8L1, KPNA2, IRAK1, CAMK1, BANP, PHGDH, HLTF, RTN4, RPLP1, FOXN4, PPP2CB, RAD51, CSRP1, SRRM2, ADA2, SH3BP1, DBNDD1, RAB29, ADA, H3C11, EPS8L1, TEX13B, FOXO3, FAAP24, ANXA4, RPL13, GFPT2, USP7, E2F3, ANAPC7, TRIM15, UIMC1, TSPYL5, ARF4, CDC25A, TNIP3, TCOF1, RAB9A, DAW1, RING1, ZCCHC7, PRKDC, EIF5B, DLAT, BASP1, KLF15, MACROH2A2, SLX4, NAA15, DNAJC9, PIAS1, SMARCC1, PRDX3, DDX23, FEN1, NAF1, CDC23, OR2H1, LCK, DDX5, DBNL, SLC7A7, HDAC1, NCBP2, RPA3, MAST1, SFPQ, TOP3A, RPN2, TSPY8, DNAJB1, ARV1, CASP7, SENP7, RPLP2, SNW1, TNNC1, SLC3A2, ASPG, TAGLN, TENM3, REM2, SRSF6, CABP2, TAF2, UBA1, MSH5, ADSS2, DUSP22, NAIF1, CHN1, PIAS3, ASF1B, IDO1, UBE2A, LDHB, AURKB, PLCZ1, BRD2, KARS1, CCT8, USP15, NSMCE1, RMI2, GSS, TERB2, THOC1, CTNNA1, WIPI2, EXO1, HDAC9, ARF3, PSMB8, H2AC1, SERBP1, CALD1, CSNK1G2, KCNS3, H4C3, TAL1, YWHAE, ATP1A1, GLDC, CSNK1E, CRK, PHYKPL, PRMT5, DHX35, SNF8, ACTR3B, NTRK1, MMS19, SMG7, PAICS, CBX1, GTF3C3, FUBP1, XRN1, SUN2, ABCC9, PLCB3, HIF1A, RELB, EFTUD2, SEPHS2, NIPBL, SUN1, STK16, H4C6, TCF7, RNF113A, AK1, WDR4, NOP9, MAP3K2, MRE11, JAZF1, CHAMP1, USP21, CENPO, LANCL2, PRIM2, RPS16, MICA, CDKN2B, SMU1, PTPN5, ARHGAP12
Column: Table2.xlsx-Sheet1-ASF1A

Paper: PMC12912712
